Paper: PMC12868795 (part 2 of 2)
Gene lists read by software from the paper's tables and supplementary files (Rummagene). Names were converted to human gene symbols, whatever the organism studied; row order is not kept.

Column: 41598_2025_34958_MOESM2_ESM.xlsx-UP-Unnamed_3
Genes (63): ACP5, ADCY7, ASCL2, ASPM, BCL11B, BTN3A1, CA12, CARD9, CBX2, CD163L1, CD247, CD3D, CD3G, CD8A, CDT1, CEBPA, CENPU, CORO2A, CYB561, DBP, GBP5, GIMAP1, GIMAP2, GZMA, GZMH, HMMR, ICA1, IFI27, IFIT1, IFIT2, IFIT3, ITGB7, JAKMIP2, LTB, MAF, MATK, MREG, NKG7, NUSAP1, OAS1, PNPLA3, PTPRCAP, PTTG1, REEP4, RNF135, RPS6KA1, RSAD2, RTP4, SAMD3, SKAP1, SLC19A1, SLC68A1, TACC3, TBC1D2, TIPE2, TK1, TMEM37, TMEM86A, TP53I3, TRIM14, TYMS, UBE2T, ZWINT

Column: 41598_2025_34958_MOESM2_ESM.xlsx-UP-Unnamed_4
Genes (129): ABCA1, ABCC3, ADA, ADRB2, AIF1, ALOX5, APOE, BBC3, BCL2L11, BIRC5, C4B, C5AR1, CASP1, CCL3, CCL4, CCL5, CCR5, CCR7, CD28, CD36, CDKN2A, CHKA, CIITA, CLEC4A, CPT1B, CSK, CTSB, CTSD, CXCL1, CXCL10, CXCL16, CXCR3, CXCR4, CYBA, CYBB, CYP27A1, FASLG, FCGR2A, FCGR3A, FMO3, FOS, FTL, GAA, GAL, GLA, GPX1, GZMB, HAMP, HLA-A, HLA-B, HLA-DRA, HLA-DRB1, HMOX1, HPSE, HSPA6, IDH1, IGF2R, IL10, IL16, IL18, IL1B, IL1RN, IRF5, ITGAL, ITGAM, ITGB2, KCNJ2, KCNJ5, KCNQ1, KRT18, LPL, LYN, MAP3K1, MAP3K11, MAPK13, MAPKAPK3, MICB, MMD, MMP1, MMP7, MMP9, MSR1, MYD88, NCF1, NCF2, NCF4, NEFH, NLRP3, NOD2, OLR1, OSM, PDGFB, PF4, PGD, PIK3CG, PLA2G7, PLAU, PPARG, PPIF, PRKCD, PTGS1, PTK2B, PTPN22, PTPRC, RAC2, RUNX2, S100A8, SCARB1, SCO2, SELL, SERPINA1, SGK1, SLC1A3, SLC40A1, SNCA, SORL1, SPP1, STAT1, SYK, TLR2, TLR4, TLR5, TNF, TNFSF11, TPPP3, TRPM2, UCP2, VCAM1, VNN1

Column: 41598_2025_34958_MOESM2_ESM.xlsx-UP-Unnamed_5
Genes (53): ACE2, ADH5, ALDH3A1, AURKA, BAD, BMP4, BRCA1, BRF2, BTD, CCNF, CDK5, CDKN3, CPOX, CRYAA, CTSG, CYP11A1, DAO, ERCC8, FIS1, FMO1, GGT1, GLT8D1, GPX2, GSTA4, HDAC9, HNF1A, HNF4A, ISG15, MB, MLYCD, MRAP, MSH2, NAGS, NAT2, NDUFS4, NOL3, NQO2, NR3C2, OGG1, OSGIN1, OXT, PCNA, PIK3R2, PLD1, PRKAA2, QDPR, SNTA1, SORCS2, SREBF1, STUB1, TNFSF10, TRPV1, TYMP

Column: 41598_2025_34958_MOESM2_ESM.xlsx-UP-Unnamed_6
Genes (8): CX3CR1, CXCL9, HBB, IL2RB, LCK, PRKCZ, TLR7, TREM2

Column: 41598_2025_34958_MOESM2_ESM.xlsx-DOWN-Supplementary_Table_3_Downregulation_of_Co-DEGs_in_NAFLD_and_AS
Genes (479): AASS, ABCA8, ABCC9, ABRA, ABTB2, ACKR1, ACKR5, ACTBL2, ADAM33, ADAMTS8, ADAMTS9, ADAMTSL3, ADGRD1, ADGRG2, ADGRL3, ADH1B, ADRA1B, ADRA2C, AEBP2, AFF3, AIF1L, ALDH1B1, ALDH1L1, ALKAL2, AMIGO2, AMPH, ANGPTL1, ANGPTL5, ANGPTL7, ANO5, APBB2, APCDD1, ARHGEF26, ARHGEF4, ARHGEF9, ARID5A, ASPN, ATP9A, BAG2, BAMBI, BCAS1, BEND5, BEX2, BEX5, BICC1, BMPR1A, BTC, C11orf96, C12orf75, C14orf132, C16orf89, C1QTNF7, C3orf70, C7, CAB39L, CACNB2, CALD1, CAMK2N1, CAND2, CAP2, CARTPT, CASQ1, CASZ1, CCDC66, CCN5, CDC42EP4, CDC50B, CERS1, CFL2, CHODL, CILP, CITED4, CKB, CKMT2, CLDN11, CLIC4, CNTN1, CNTN3, CNTN4, COL4A4, COL4A6, CPE, CPED1, CSDC2, CSPG4, CSRNP1, CSRP1, CSRP2, CST6, CTNNAL1, CXCL14, CYP4B1, DAAM2, DACT3, DCAF8L2, DCDC2C, DCN, DDIT4, DEPP1, DGKD, DIO3, DIXDC1, DLG3, DMTN, DNAJB5, DOK6, DOK7, DPT, DUSP26, ELL2, ELOVL7, ENAH, ERRFI1, ETNK2, EVA1C, FAM180B, FBLN1, FBLN5, FBXO2, FBXW4, FERMT2, FGF13, FGFRL1, FGL2, FHL1, FHL5, FHOD3, FIBIN, FILIP1, FLNA, FOXL1, FOXS1, FREM1, FRK, FXYD1, G0S2, GALNT16, GALNT17, GAREM1, GARIN5A, GARNL3, GAS1, GASK1A, GDF10, GJA4, GNAI1, GNAZ, GNG12, GNG13, GPC3, GPR20, GRB14, GREM2, GUCA2B, H1-1, H1-2, H1-3, H1-4, H2AC19, HABP4, HACD1, HAND2, HES4, HEXIM1, HEY2, HEYL, HILPDA, HLF, HMBOX1, HPR, HPSE2, HRC, HRCT1, HSD11B1, HSPB3, HSPB7, HSPB8, HTRA3, ID1, ID2, IGFBP6, IGFBPL1, IL11RA, IL17B, IL17D, INPP5A, IQCJ-SCHIP1, IRAG1, ITGA5, ITGA7, ITGA8, ITGB1BP2, ITLN1, ITM2A, ITM2C, KANK1, KCNA5, KCNAB1, KCND3, KCNIP3, KCNJ3, KCNJ8, KCNK17, KCNMB1, KLF9, KLHL42, KRT16, KRT79, KRTAP6-3, LAMA2, LARP1B, LARP6, LAYN, LDB3, LDOC1, LEFTY2, LGR6, LIFR, LIMCH1, LMCD1, LPP, LRCH2, LRRC2, LRRC55, MAP3K20, MAP3K7CL, MAP6, MEDAG, MEIS1, MEIS2, MFAP3L, MGAT4C, MICU3, MPP2, MPP7, MPPED2, MRAP2, MT1E, MT1H, MT1X, MT2A, MTURN, MUSTN1, MXRA7, MYBL1, MYEF2, MYH10, MYL2, MYL9, MYOC, MYOCD, MYOZ1, MYRFL, MYRIP, NALCN, NAP1L3, NAP1L5, NAV2, NBEA, NCKAP1, NCS1, NECTIN3, NET1, NEXN, NFATC4, NFIA, NFIB, NFIX, NFYB, NGRN, NPNT, NPR1, NPR3, NPY1R, NRK, NRXN3, NSUN7, NT5DC3, NTN1, NTN4, NTRK3, NXPH3, OCA2, OMD, OTUD7B, OXCT1, PACSIN3, PALLD, PALM, PARD3, PARM1, PAWR, PBX1, PCDH11X, PCDH11Y, PCOLCE2, PCP4, PCSK5, PDE10A, PDE1C, PDE8B, PDGFD, PDLIM1, PDZD2, PDZRN4, PEBP4, PERP, PGAM2, PGM5, PGR, PHGDH, PHYHIP, PI16, PID1, PITX1, PKD2, PKDCC, PLCB4, PLCE1, PLEKHH2, PLIN4, PLN, PLS3, PLXNB1, PNMA8A, PNMT, PODN, POPDC1, PPM1B, PPP1CB, PPP1R12A, PPP1R12B, PPP1R3C, PPP1R9A, PPP6R1, PRDM16, PRICKLE1, PROM2, PRRX2, PRSS56, PTGFR, PTP4A3, PTPN21, PXDC1, RAB23, RAB9B, RAI2, RAMP1, RANBP2, RAP1GAP, RARRES1, RASSF3, RASSF8, RBM24, RBMS3, RBPMS2, RCAN2, REEP1, REP15, RERG, RGS5, RIPK4, RNF115, ROCK2, ROR1, RPA4, RRAS2, SAA2, SACS, SAP18, SBDS, SBSPON, SCARA5, SCHIP1, SCRG1, SCX, SEL1L2, SELENOM, SEMA3B, SEMA3D, SESTD1, SFRP1, SGCA, SGCD, SGCE, SH3BGR, SH3D19, SHC4, SHROOM3, SLC16A7, SLC19A2, SLC22A3, SLC24A3, SLC25A23, SLC39A14, SLMAP, SMAD9, SMARCA1, SMIM10, SMPX, SNAP91, SNURF, SOBP, SORBS1, SOST, SOX8, SPAG16, SPARCL1, SPART, SPEG, SPEN, SRL, SRPK3, SRPX, SRRM4, SSTR1, ST6GAL2, STAC, STAC2, STBD1, STK38L, SUSD5, SVIL, SYNC, SYNDIG1, SYNM, SYNPO2, SYPL2, TACC2, TAFA5, TASP1, TC2N, TCAP, TCEAL1, TCEAL2, TCEAL5, TEAD3, TENT5B, TES, TFPI2, THRB, THSD4, TIMP4, TLCD4, TLCD5, TMEM100, TMEM35A, TMEM47, TMEM61, TMSB15A, TMSB15B, TNNT3, TNS1, TRIM36, TSKU, TSPAN2, TSPAN8, TTC32, TTLL11, TTLL7, UAP1, UNC13C, USP53, VASN, VGLL3, VIPR2, VIT, VLDLR, VPS18, WASF3, WEE1, WFDC1, WIPF3, WNK2, WNT11, XK, YAF2, ZEB1, ZNF385D

Column: 41598_2025_34958_MOESM2_ESM.xlsx-DOWN-Unnamed_1
Genes (915): ABL2, ACBD7, ACCSL, ACER1, ACSS1, ACTRT3, ACVR2B, ADAM12, ADAM19, ADAM30, ADAMTS16, ADGRE3, ADGRG1, ADGRG3, AGAP6, AGBL4, AGO2, AGPAT4, AGR2, AHDC1, AIRE, AKAP14, ALDH1A3, ALOX15B, ALOX5AP, ANGPT4, ANGPTL4, ANKRD1, ANKRD45, ANXA3, APCDD1L, APLP1, APOBEC3A, APOL1, APOLD1, ARAP2, ARGFX, ARHGAP6, ARHGAP8, ARHGEF5, ARL14, ARL17A, ARL4D, ARL5B, ASIC2, ASIP, ASPHD2, ATCAY, ATP2B3, ATP6V0A4, B3GNT5, B4GALT1, B4GALT5, BAG1, BAGE5, BARD1, BATF3, BAZ1A, BCL2L15, BCL3, BEND3, BEST2, BEST3, BEST4, BIRC3, BLNK, BTG2, BTNL3, BYSL, C1QL4, C1QTNF1, C2CD4A, C2CD4B, CA4, CA9, CACNA1G, CACNG2, CACNG3, CACNG5, CACNG6, CACNG7, CALN1, CASS4, CATSPERD, CCDC57, CCDC62, CCDC68, CCDC74B, CCDC86, CCDC9, CCL20, CCL3L3, CCL4L1, CCL7, CCL8, CCN1, CCNT1, CCR1, CCT8L2, CD19, CD276, CD300LB, CD83, CD8B, CD9, CDC42EP3, CDC7, CDCP1, CDH18, CDH23, CDH4, CDHR4, CDKL2, CEBPD, CENPO, CGB5, CH25H, CHL1, CHRNA10, CHST3, CHST6, CHSY3, CIB3, CIDEA, CIMAP1C, CISH, CIT, CKMT1B, CLCF1, CLDN14, CLEC1A, CLEC4D, CLEC4E, CLEC5A, CLPS, CMTM2, CNGB1, CNN2, CNPY1, COL15A1, COLQ, CPA4, CREB3L3, CREB5, CREG2, CRYBA1, CRYGA, CSRNP1, CSRNP2, CT47A6, CT47A7, CTAG1A, CTCFL, CXCL5, CXCL6, CXCL8, CXCR2, CYP27B1, CYP2F1, CYS1, DAND5, DBF4B, DDR2, DDX21, DDX31, DEFB106B, DEFB109B, DEFB118, DEFB126, DEFB130A, DGKH, DHODH, DHRS13, DKK4, DLGAP4, DNAH10, DNAH5, DNAH9, DNAJA4, DNAJC27, DPP6, DPPA2, DPPA3, DPYSL3, DTX1, DUS3L, DUSP21, DUSP8, DUX3, DUX5, DYDC1, DYDC2, DYTN, E2F6, EBF1, ECPAS, EDDM3B, EDN3, EEPD1, EFNA5, EGR3, EHD4, EID2B, ELAPOR1, ELF3, ELL, ELOA2, ELSPBP1, EMP1, EPHA2, EPHX3, ERF, ETS2, ETV3, ETV3L, ETV7, EYA4, FABP6, FAM131A, FAM163A, FAM178B, FAM181B, FAM184B, FAM187B, FAM43B, FAM89A, FAM90A1, FAM90A7, FAM9B, FBXO24, FBXW10, FCAR, FCGR1A, FFAR2, FGD2, FGF14, FGF9, FGR, FHL2, FICD, FJX1, FMC1, FNDC4, FOSB, FOSL1, FOSL2, FOXO3B, FOXP1, FOXQ1, FPR1, FPR2, FRG2B, FRMD6, FSCN3, FUT3, FUT5, FXYD3, FZD7, GABPB2, GABRB1, GAD2, GAGE12B, GAGE12C, GAGE12E, GAGE12F, GAGE12J, GAGE2B, GAGE2C, GAGE4, GAGE5, GAGE7, GALNT3, GARIN1B, GATA6, GCNT3, GDF3, GDF5, GEM, GFPT2, GFRA3, GGTLC1, GH2, GHRH, GHSR, GJB3, GLDN, GLIPR2, GLIS3, GMEB1, GML, GPM6B, GPR142, GPR173, GPR183, GPR27, GPR3, GPR32, GPR4, GPR63, GRAMD4, GRHL1, GRM3, GRM4, GSDMB, GTF2IRD2B, GYPE, H2BC18, H3C13, HAL, HAND1, HAP1, HAPLN3, HAS2, HAVCR1, HCAR1, HCN4, HDC, HEATR4, HECTD2, HELB, HIF3A, HIGD2B, HIVEP1, HLA-G, HNRNPU, HOMER1, HOXD13, HPDL, HRK, HS3ST3B1, HSPA2, HTR3C, HTRA4, HYAL2, IARS1, ICAM4, IDI2, IER3, IER5, IER5L, IFFO2, IFNA14, IGFBP1, IGFBP2, IGFL3, IGFL4, IKZF4, IL15RA, IL17RD, IL18RAP, IL20, IL24, IL33R, IL36B, IL4I1, IL4R, IL9R, ILKAP, INHBB, IRAK3, IRX2, ITGA10, ITGB8, ITLN2, ITPRIP, JAK3, JOSD1, KALRN, KANK3, KCNC2, KCNE4, KCNH6, KCNJ1, KCNK1, KCNQ4, KCTD13, KCTD14, KCTD8, KDM6B, KIAA0040, KIF13A, KIF23, KIR2DL3, KIR2DS5, KIR3DL2, KIR3DL3, KLF10, KLF11, KLF5, KLF6, KLHL15, KLK13, KLK2, KLK3, KLK4, KLK7, KLK8, KRT24, KRT33B, KRT80, KRTAP10-10, KRTAP11-1, KRTAP13-1, KRTAP17-1, KRTAP3-2, KRTAP5-2, LALBA, LAMA1, LAMC2, LATS2, LENG9, LHFPL5, LIF, LILRA3, LILRA5, LILRB3, LIMK2, LIN28A, LINGO2, LIPN, LIX1, LMNB1, LONRF3, LRFN5, LRP2, LRP4, LRP8, LRRC37A2, LRRC8B, LTBP4, LY6G5B, LYG2, LYPD5, MAGEA10, MAK, MAL, MAMDC2, MAP1LC3B, MAP1LC3C, MAP3K14, MAP3K8, MBD3L5, MC2R, MCF2L2, MEGF11, MEI1, MEOX1, METRNL, METTL1, MFGE8, MGAM, MGP, MICAL2, MIDN, MIOX, MIXL1, MKX, MLF1, MLKL, MMP10, MMP19, MMP25, MNT, MOB3C, MRGPRX3, MS4A12, MTHFD2, MTHFD2L, MUC17, MUC4, MXD1, MYADM, MYBPH, MYBPHL, NAA15, NANOS2, NBL1, NCOA7, NCR1, NCS1, NECAB1, NETO2, NFE2, NFKB2, NFKBIZ, NHLH1, NIP7, NKD2, NKX2-1, NLGN3, NLRP12, NLRP2, NLRP4, NLRP5, NLRP7, NLRP9, NMRK2, NOCT, NOG, NOLC1, NOP16, NOTCH3, NPFFR2, NPHS1, NPS, NPTX2, NR4A1, NRIP3, NTM, NTN5, NUAK2, NUDT11, NUFIP1, NUP210L, NUP98, NWD1, NXNL2, NXT1, ODAD1, OLFML2A, OR10P1, OR10V1, OR11H12, OR14J1, OR1L3, OR1L4, OR1M1, OR2A7, OR2AE1, OR2B11, OR2F2, OR2G3, OR2J3, OR2L8, OR2S2, OR4A15, OR4C13, OR4C15, OR4F17, OR4F21, OR4F29, OR4F3, OR4F5, OR4K5, OR51F2, OR51V1, OR52B6, OR52I1, OR5AK2, OR5B12, OR5H15, OR5V1, OR6C1, OR6C3, OR6Q1, OR7D2, OR8D2, ORC6, OTOP1, OTOP2, OXCT2, P2RX1, P2RX6, P2RY11, P4HA1, PADI3, PADI4, PAPPA, PASD1, PATE2, PCDHB9, PCDHGA3, PDE4B, PDE6A, PDPN, PELI1, PELI2, PFKFB3, PFKP, PGM2, PHC2, PHLDA1, PHLDB1, PHOX2B, PHYHIPL, PIM1, PIM3, PIP5K1C, PLA2G10, PLA2G2D, PLA2G3, PLEKHF1, PLSCR1, PLXNA3, PMM2, PMP2, PMP22, PNLIP, PNLIPRP3, PNRC1, PODXL, POM121, POTEE, POTEH, POU4F1, POU4F3, PPAN, PPEF1, PPFIA2, PPIAL4G, PPIL4, PPP1R10, PPRC1, PRAME, PRAMEF15, PRAMEF18, PRAMEF20, PRAMEF6, PRAMEF7, PRDM12, PRDM14, PRDM7, PRDM8, PRELP, PRIMA1, PRLHR, PRM2, PROK2, PRR20B, PRR22, PRR23A, PRRX1, PSG1, PSMB11, PSORS1C2, PTCH2, PTCHD1, PTGER2, PTPRE, PTPRH, PXT1, QPCT, RAB3D, RAB3IP, RAB43, RAD1, RALGDS, RANGAP1, RASGEF1B, RASIP1, RASL10A, RASL10B, RASL11A, RASSF2, RAX2, RBBP8, RBM14, RBM38, RBM44, RBMS1, RELB, RETNLB, RETREG1, RFX2, RGPD1, RGPD5, RGS1, RGS16, RGS2, RGS4, RIMKLA, RLBP1, RND1, RND3, ROM1, RP1, RPGR, RPL7L1, RRP12, RRS1, RSPH4A, RSPH6A, RSPH9, RSPO4, S100A12, S100P, S1PR2, SACK1A, SALL1, SAMSN1, SBK2, SBNO2, SCG3, SCGB1C1, SCGB2B2, SCN7A, SCNN1B, SDK2, SEC14L1, SELENOV, SEMA3C, SEMA4A, SEMA4B, SERPINB1, SERPINB2, SERPINB8, SERPINB9, SERTAD1, SFI1, SFN, SGK1, SGMS2, SH2D4B, SH2D7, SH3BP4, SH3TC1, SIGLEC14, SIK1, SIM1, SINHCAF, SIPA1L2, SIRPA, SIRPB1, SLA, SLC11A1, SLC20A1, SLC22A4, SLC22A8, SLC26A8, SLC2A3, SLC35E4, SLC35F1, SLC35F3, SLC38A1, SLC3A2, SLC44A4, SLC4A8, SLC5A1, SLC5A8, SLC8A2, SLC8A3, SLC9C1, SLCO1A2, SLCO4A1, SLITRK1, SLITRK3, SMN1, SMOX, SNX20, SNX29, SORCS1, SOX11, SOX17, SOX3, SOX7, SPACA5B, SPAG11A, SPAG11B, SPANXA1, SPATA13, SPATA3, SPC25, SPDYE1, SPRY4, SPSB1, SRGAP1, SRSF12, SSX1, SSX2, SSX3, SSX4B, ST8SIA2, ST8SIA5, STC1, STC2, STEAP4, STK17A, STK17B, STK31, STON1, STRC, STRIP2, STX11, SULT1C3, SULT2B1, SV2C, SYBU, SYCP1, SYN1, SYNPO2L, SYT12, TACSTD2, TAS1R1, TBC1D26, TBC1D3B, TBC1D3G, TCAF2, TCP11L1, TEAD4, TEX14, TEX28, TFAP2C, TFIP11, THADA, TIFA, TIMP3, TIPARP, TIPE3, TLN2, TM4SF1, TMC7, TMCO2, TMEM120B, TMEM145, TMEM158, TMEM185B, TMEM201, TMEM233, TMEM270, TMEM71, TMIGD1, TMPRSS11E, TMPRSS2, TNFAIP6, TNFRSF10D, TNFRSF12A, TNFRSF13C, TNFRSF8, TNFSF14, TNIK, TNIP3, TNR, TNXB, TP53TG3, TPRX1, TRAF3IP2, TRAM2, TRH, TRIB1, TRIM15, TRIM51, TRIM69, TRIM7, TRIM74, TRMT11, TRPM1, TSC22D2, TSHR, TSPAN16, TSPYL2, TTLL10, TUBA3E, TUBB6, U2AF1, UBALD1, UBL4B, UBXN11, UGT8, UHRF1, UMPS, UPP1, URB2, USP17L2, USP43, USP49, UTS2B, VCAN, VCX2, VCY, VIL1, VNN2, VPS37B, VSX2, WDR4, WNT3, WT1, WWC1, XAGE1A, XKR4, YBX3, YPEL2, YRDC, ZAN, ZBTB21, ZC2HC1C, ZC3H13, ZFP36, ZFP36L2, ZFYVE27, ZKSCAN8, ZNF121, ZNF165, ZNF182, ZNF273, ZNF280B, ZNF331, ZNF365, ZNF367, ZNF446, ZNF460, ZNF462, ZNF595, ZNF597, ZNF652, ZNF674, ZNF695, ZNF70, ZNF765, ZNF804B, ZNF805, ZNF835, ZNF843, ZNF878, ZSWIM4, ZYG11A

Column: 41598_2025_34958_MOESM2_ESM.xlsx-DOWN-Unnamed_2
Genes (1156): A2M, AARS2, ABCA1, ABCB1, ABCC2, ABCC3, ABCC8, ABCD1, ABCG2, ABL1, ACACA, ACAD8, ACAD9, ACADM, ACADS, ACADVL, ACE, ACE2, ACHE, ACO1, ACO2, ACOX1, ACOX2, ACP1, ACSL4, ACTB, ACTG1, ACTN2, ACTN4, ADA, ADAM10, ADAM17, ADAMTS13, ADH1C, ADORA2A, ADPRS, ADRB1, ADRB3, ADSL, AGER, AGRN, AGT, AGTR1, AHR, AHSP, AIF1, AIFM1, AKAP9, AKR1A1, AKR1B1, AKT1, AKT2, ALAD, ALB, ALDH1A1, ALDH2, ALDH3A1, ALDH3A2, ALDH3B1, ALDH9A1, ALOX12, ALOX15, ALOX5, AMPD1, ANG, ANGPT1, ANXA11, ANXA2, ANXA5, AOC3, APAF1, APC, APEX1, APOA1, APOB, APOE, APOH, APP, AQP1, AQP4, AREG, ARG1, ARNT, ASL, ASPA, ASS1, ATF2, ATF4, ATF6, ATG5, ATM, ATP13A2, ATP2A2, ATP5F1A, ATP5PD, ATXN1, ATXN2, ATXN3, AURKA, AVP, B2M, BACE1, BACH1, BAD, BAK1, BAX, BBC3, BCL2, BCL2L1, BCR, BDKRB2, BECN1, BGLAP, BIRC5, BLK, BLOC1S1, BLVRB, BMP4, BMP6, BRAF, BRCA1, BRCA2, BRF2, BSG, BTD, C1QBP, C4A, C4B, C5, C9orf72, CACNA1A, CACNA1C, CACNA1S, CACNA2D1, CACNB4, CALB1, CALB2, CALM1, CALM2, CALM3, CALR, CAMK4, CAMKK2, CAMP, CANX, CAPN2, CAPN3, CARS2, CASP1, CASP2, CASP3, CASP4, CASP7, CASP8, CASP9, CAT, CAV1, CAV3, CBS, CCK, CCL11, CCL4, CCL5, CCN2, CCNA2, CCNB1, CCND1, CCNF, CCR5, CCR6, CCR7, CCS, CD28, CD34, CD36, CD38, CD4, CD40, CD44, CD46, CD55, CD69, CD79A, CD80, CDC25C, CDC42, CDH1, CDH2, CDH5, CDK1, CDK2, CDK4, CDK5, CDK6, CDKN1B, CDKN2A, CDKN2B, CDKN3, CEBPB, CFAP410, CFH, CFI, CFLAR, CFTR, CHCHD10, CHCHD2, CHEK1, CHGA, CHKA, CHKB, CHMP2B, CHUK, CIITA, CLEC4A, CLIC1, CLU, CNR1, CNTF, COA8, COL2A1, COMT, COQ2, COX15, COX5A, COX6B1, CP, CPOX, CPQ, CPT1A, CPT1B, CPT2, CR1, CR2, CRAT, CREBBP, CRH, CRHR1, CRP, CRYAA, CS, CSF1, CSF2, CSK, CST3, CTNNB1, CTSB, CTSD, CTSG, CTTN, CUL1, CUL3, CX3CR1, CXCL10, CXCL12, CXCL16, CXCL8, CXCL9, CXCR3, CYB5A, CYB5R3, CYBA, CYBB, CYC1, CYCS, CYGB, CYP11A1, CYP11B2, CYP17A1, CYP19A1, CYP1A1, CYP1A2, CYP1B1, CYP20A1, CYP21A2, CYP27A1, CYP2A6, CYP2B6, CYP2C19, CYP2C8, CYP2C9, CYP2D6, CYP2E1, CYP3A4, CYP3A5, CYP4F2, DAO, DAPK1, DAXX, DCTN1, DDAH2, DDC, DDIT3, DECR1, DEPDC5, DGKQ, DHCR24, DHFR, DIABLO, DLD, DLG4, DLST, DNAH8, DNAJB1, DNAJC13, DNASE1, DNM1L, DNM2, DNMT1, DRD1, DRD2, DRD4, DRD5, DSP, DSPP, DUOX1, DUSP1, DUSP19, DYNC1H1, DYNLL1, DYRK1A, DYSF, E2F1, ECE1, ECHS1, EDNRA, EDNRB, EEF1A1, EEF2, EGF, EHHADH, EIF2AK1, EIF2AK2, EIF2AK3, EIF2AK4, EIF2B3, EIF2B4, EIF2S1, EIF4E, EIF4EBP1, EIF4G1, ELAC2, ELANE, ELAVL1, ELK1, ENC1, ENDOG, ENG, ENO1, ENO2, EP300, EPAS1, EPHA3, EPHA4, EPHX1, EPHX2, EPO, EPRS1, EPX, ERBB2, ERCC6, ERCC8, ERO1A, ESR1, ESR2, ETFA, ETFB, ETFDH, ETS1, EZH2, F2, F5, F8, FAAH, FABP1, FADD, FAM120A, FANCD2, FARS2, FAS, FASLG, FASN, FCGR2B, FCGR3A, FCGR3B, FDXR, FECH, FGF1, FGF7, FH, FIG4, FIS1, FKBP1B, FKBP5, FKRP, FLT1, FMO1, FMO2, FMO3, FMO4, FMR1, FN1, FOXJ1, FOXM1, FOXO3, FOXO4, FOXP3, FRZB, FTH1, FTL, FUS, FXN, FYN, G3BP1, G6PD, GAA, GAD1, GAL, GAP43, GAPDH, GBA1, GCDH, GCH1, GCLC, GCLM, GDF15, GDNF, GFAP, GFER, GFM1, GFM2, GGT1, GH1, GHRL, GIGYF2, GLA, GLE1, GLO1, GLRX, GLRX2, GLS, GLS2, GLT8D1, GLUD1, GLUD2, GLUL, GNAS, GP1BA, GPT, GPX1, GPX2, GPX4, GPX5, GPX7, GPX8, GRB2, GRIA1, GRIN1, GRIN2A, GRIN2B, GRM1, GRM5, GRN, GSK3B, GSN, GSR, GSS, GSTA1, GSTA4, GSTM1, GSTM2, GSTM3, GSTM4, GSTO1, GSTO2, GSTP1, GSTT1, GTPBP3, GYG1, GZMB, H2AC18, H2AX, H2BC21, H3C14, HADH, HADHA, HADHB, HAMP, HAO1, HBA1, HBB, HBG2, HCRT, HDAC1, HDAC2, HDAC9, HERPUD1, HFE, HGF, HIF1A, HK1, HK2, HLA-A, HLA-B, HLA-DRA, HLA-DRB1, HMGB1, HMGCL, HMGCR, HMOX2, HNF1A, HNF4A, HNRNPA1, HPRT1, HPSE, HPX, HRAS, HRH2, HSD17B10, HSD17B4, HSF1, HSP90AA1, HSP90AB1, HSP90B1, HSPA14, HSPA1A, HSPA4, HSPA5, HSPA6, HSPA8, HSPA9, HSPB1, HSPD1, HSPG2, HTR1A, HTR2A, HTR2C, HTR3A, HTRA2, HTT, HYOU1, IAPP, IDH1, IDH2, IDO1, IFNA1, IFNAR1, IFNB1, IFNG, IGF1R, IGF2, IGF2BP1, IGF2BP2, IGF2R, IKBKB, IKBKG, IL11, IL12B, IL13, IL15, IL16, IL17A, IL18, IL1R1, IL1RAPL2, IL2, IL23A, IL2RB, IL3, IL33, IL4, IL5, IL6R, INS, INSR, IRAK1, IREB2, IRF5, IRS1, ISCU, ISG15, ITGA2, ITGAL, ITGAM, ITGB1, ITGB2, ITGB3, ITIH4, JAK1, JAK2, JAZF1, KCNE1, KCNE2, KCNH2, KCNJ2, KCNJ5, KCNQ1, KCNT1, KDR, KEAP1, KIAA0319L, KIF1B, KIT, KLF2, KLRK1, KNG1, KRAS, KRIT1, KRT18, KRT8, LAMP1, LAMP2, LANCL1, LBR, LCAT, LCK, LEP, LGALS1, LGALS3, LMNA, LONP1, LOX, LPA, LPL, LPO, LRPPRC, LRRK2, LTA, LTF, LYN, LYRM4, MAP2K1, MAP2K3, MAP2K4, MAP2K6, MAP2K7, MAP3K1, MAP3K11, MAP3K5, MAP3K7, MAPK1, MAPK10, MAPK11, MAPK12, MAPK13, MAPK14, MAPK3, MAPK7, MAPK8, MAPK8IP1, MAPK9, MAPKAPK2, MAPKAPK3, MAPKAPK5, MAPT, MATR3, MB, MBL2, MBP, MCL1, MCU, MDH1, MDH2, MDM2, MECOM, MECP2, MET, MFN2, MGMT, MICB, MIF, MKI67, MLYCD, MMD, MME, MMP1, MMP13, MMP14, MMP7, MMP8, MPO, MRAP, MRPL44, MRPS14, MRPS16, MRPS22, MRPS34, MSH2, MSN, MSR1, MSRA, MSRB1, MSRB2, MT-ATP6, MT-CO1, MT-CO2, MT-CO3, MT-CYB, MT-ND1, MT-ND2, MT-ND3, MT-ND4, MT-ND5, MT-ND6, MT3, MTA1, MTFMT, MTHFR, MTO1, MTOR, MTR, MTRFR, MTTP, MUC1, MUC5AC, MUTYH, MYD88, MYH6, MYH7, MYO9A, NAGS, NAT2, NCAM1, NCF1, NCF2, NCF4, NDRG1, NDUFA1, NDUFA10, NDUFA12, NDUFA13, NDUFA6, NDUFA9, NDUFAF2, NDUFB8, NDUFB9, NDUFS1, NDUFS2, NDUFS3, NDUFS4, NDUFS6, NDUFS7, NDUFS8, NDUFV1, NDUFV2, NEDD8, NEFH, NEFL, NEIL1, NEK1, NES, NFE2L1, NFE2L2, NFKB1, NFKBIA, NFU1, NGB, NGF, NLRP1, NLRP3, NME1, NOL3, NOS2, NOSIP, NOSTRIN, NOTCH1, NPM1, NPPA, NPPB, NPY, NQO1, NQO2, NR1H2, NR1H4, NR2C2, NR3C1, NR3C2, NRAS, NRF1, NTF4, NTHL1, NTRK1, NTS, NUDT1, OGDH, OGG1, OPA1, OPRD1, OPRM1, OPTN, OSER1, OSGIN1, OSGIN2, OTC, OXA1L, OXR1, OXSR1, OXT, OXTR, P4HB, PAH, PARK7, PARP1, PC, PCNA, PDCD1, PDE4A, PDGFB, PDGFRB, PDHA1, PDIA2, PDIA3, PDK1, PDLIM4, PDYN, PECAM1, PENK, PEPD, PEX11B, PEX12, PEX5, PF4, PFKM, PFN1, PGAM5, PGD, PGK1, PHYH, PIGA, PIK3C2A, PIK3C3, PIK3CA, PIK3CB, PIK3CG, PIK3R1, PIK3R2, PINK1, PKD1, PKLR, PKM, PKP2, PLA2G4A, PLA2G6, PLA2G7, PLCB1, PLCG1, PLD1, PLG, PML, PNKP, PNPT1, POLG, POMC, PON1, PON2, PON3, POR, PPARA, PPARD, PPARG, PPIA, PPIF, PPIG, PPOX, PPP3CA, PPP5C, PRDM10, PRDX1, PRDX2, PRDX3, PRDX4, PRDX5, PRDX6, PRKAA1, PRKAB1, PRKCA, PRKCB, PRKCD, PRKCG, PRKCZ, PRKD1, PRKD2, PRKN, PRL, PRNP, PRODH, PSEN1, PSEN2, PSIP1, PTEN, PTGIS, PTGS1, PTK2, PTK2B, PTPA, PTPN11, PTPN22, PTPN3, PTPRC, PTS, PVALB, PXN, PYCR1, PYCR2, QDPR, RAB5A, RAC1, RAC2, RAF1, RARA, RB1, RCAN1, RELA, REN, REST, RETN, RHOA, RHOD, RNASE3, RNF112, ROCK1, RORA, RPA1, RPS27A, RPS6KB1, RPTOR, RRM2B, RTN4, RUNX2, RXRA, RYR1, S100B, SCARB1, SCN2A, SCN4A, SCN4B, SCN5A, SCO1, SCO2, SCP2, SDC1, SDHA, SDHAF1, SDHAF2, SDHB, SDHC, SDHD, SELENOK, SELENON, SELENOP, SELENOT, SELP, SENP3, SERPINA1, SERPINF1, SERPINH1, SESN1, SESN2, SET, SETD2, SETX, SFTPB, SFTPD, SFXN4, SHC1, SIAH1, SIGMAR1, SIL1, SIRT1, SIRT2, SIRT3, SIRT6, SLC11A2, SLC17A5, SLC18A2, SLC18A3, SLC19A3, SLC1A1, SLC1A2, SLC22A5, SLC25A1, SLC25A13, SLC25A20, SLC25A27, SLC25A3, SLC2A1, SLC40A1, SLC4A1, SLC6A2, SLC6A3, SLC6A4, SLC7A11, SLC8A1, SMAD2, SMAD3, SMAD4, SMARCA4, SMPD1, SNCA, SNCAIP, SNCB, SOD1, SOD2, SORCS2, SORD, SORL1, SP1, SPARC, SPP1, SPR, SQSTM1, SRC, SREBF1, SRXN1, SST, STAT1, STAT3, STAT4, STIP1, STK11, STK24, STK25, STK39, STK4, STUB1, SULT1A3, SUMO1, SUMO2, SUOX, SYK, SYP, TAC1, TACO1, TACR1, TAF15, TALDO1, TARDBP, TARS2, TAT, TBK1, TBP, TCF7L2, TECRL, TEK, TERT, TF, TFAM, TFEB, TGFA, TGFB1, TGFB2, TGFBR1, TGFBR2, TGM2, TH, TIA1, TIMP1, TIMP2, TJP1, TLR3, TLR4, TLR5, TLR6, TLR7, TLR8, TLR9, TMEM161A, TNF, TNFRSF10A, TNFRSF10B, TNFRSF11B, TNFRSF1B, TNFSF10, TNFSF11, TNFSF4, TNIP1, TOP1, TOR1A, TP53, TP53INP1, TP73, TPH1, TPI1, TPK1, TPO, TPPP3, TPT1, TRAF2, TRAP1, TRDN, TREM2, TREX1, TRIM21, TRMT10C, TRPA1, TRPM2, TRPV1, TRPV4, TSC1, TSC2, TSFM, TSPO, TTN, TTPA, TTR, TUBA1B, TUFM, TXN, TXN2, TXNIP, TXNRD1, TXNRD2, TYK2, TYMP, TYR, TYRP1, UBC, UBE2D2, UBE2L3, UBQLN1, UBQLN2, UBQLN4, UCHL1, UCN, UCN2, UCP1, UCP2, UCP3, UGT1A1, UNC13A, UNG, UTRN, VAPB, VARS2, VASP, VCAM1, VCL, VCP, VDAC1, VEGFA, VHL, VIM, VIP, VIPR1, VKORC1L1, VNN1, VPS13C, VTN, VWF, WRN, XBP1, XDH, XIAP, XRCC1, XRCC5, XRCC6, YBX1

Column: 41598_2025_34958_MOESM2_ESM.xlsx-DOWN-Unnamed_3
Genes (79): ACKR3, ACTG2, ADAMTS1, ADAMTS4, AKAP12, APOD, ARID5B, AVPR1A, CDH19, CHRDL1, CNN1, CRISPLD2, DIO2, EFHD1, EXT1, FAM107A, FILIP1L, FLNC, FOXC1, FSTL3, GALNT15, GPR179, GPRC5A, GULP1, HAS1, HSPB6, ID4, IRS2, JPH2, LMOD1, LONRF2, LPAR1, LRRN4CL, MAFF, MAP1B, MAPK4, MCAM, MSX1, MT1A, MT1B, MT1M, MTUS2, MYH11, MYO18B, MYOM1, NEDD9, NFIL3, NIBAN1, NLGN1, NNMT, NR1D1, NR4A3, OGN, OSMR, OSR1, PCDH20, PDLIM3, PLP1, PPP2R2B, PRUNE2, PTGER3, RASD1, RASL12, RBPMS, RHOB, RIMKLB, RNF152, S1PR3, SAA1, SDC4, SMTN, SOCS2, SPON1, TAGLN, TGFBR3, TMOD1, TPM2, WFDC3, ZBTB16

Column: 41598_2025_34958_MOESM2_ESM.xlsx-DOWN-Unnamed_4
Genes (55): ACADL, ACTA1, ADH1A, ADH5, AOX1, AR, BCHE, C3, CAMK2G, CASQ2, CD86, DDAH1, DES, DMD, DMPK, EGFR, ERBB4, FGF2, GADD45A, GPX3, GSTA2, GSTM5, HP, HRH1, HSPB2, IGF1, KCNMA1, MAOA, MAOB, MAP2, MGST1, MYLK, NGFR, NOX4, NTF3, PDE5A, PLA2G2A, PRKAA2, PRKG1, PYGM, RBP4, RYR2, RYR3, SCARA3, SELE, SERPINA3, SGCB, SLC25A4, SLC2A4, SLPI, SNAP25, SNTA1, TPM1, YAP1, ZFAND1

Column: 41598_2025_34958_MOESM2_ESM.xlsx-DOWN-Unnamed_5
Genes (110): ABCC1, ADCY10, ADCYAP1, ADIPOQ, ADRB2, ANGPT2, ANK2, ARG2, ATF3, ATR, BACH2, BCL2A1, BCL2L11, BCL6, BMP2, C5AR1, CALCA, CCL2, CCL3, CD274, CDKN1A, CHAT, CREB1, CTLA4, CXCL1, CXCL2, CXCR1, CXCR4, DBH, DRD3, EDN1, EGR1, ERN1, F3, FCGR2A, FGFR1, FOS, FOXO1, GJA1, H6PD, HBEGF, HMOX1, HSPA1B, ICAM1, IL10, IL1A, IL1B, IL1RN, IL2RA, IL6, IRF1, ITPR1, JUN, KL, KLF4, LCN2, LDLR, LIN28B, MMP2, MMP3, MMP9, MYC, NAMPT, NOD2, NOS1, NOS1AP, NOS3, NOX1, NR4A2, NRG1, NTRK2, ODC1, OLR1, OSM, PDGFRL, PLAT, PLAU, PLAUR, POU5F1, PPARGC1A, PPP1R15A, PRPH, PTGS2, PTPN1, RAD51, RAG2, RPS6KA5, S100A8, S100A9, SCGB1A1, SELL, SERPINE1, SGK1, SLC1A3, SLC5A7, SLC7A1, SOCS1, SOCS3, SOD3, SOX2, SRF, TFRC, THBD, THBS1, TLR2, TNFAIP3, TNFRSF1A, VDR, VEGFC, ZC3H12A

Column: 41598_2025_34958_MOESM2_ESM.xlsx-DOWN-Unnamed_6
Genes (12): ADM, BAG3, BDNF, CRYAB, CSF3, ELN, GADD45B, GADD45G, JUNB, MSRB3, PTX3, TGFB3

Column: 41598_2025_34958_MOESM4_ESM.xlsx-Sheet_1-Supplementary_Table_4_PPI_network_information
Genes (17): BAG3, BDNF, CRYAB, CSF3, CX3CR1, CXCL9, ELN, GADD45B, GADD45G, IL2RB, JUNB, LCK, PRKCZ, PTX3, TGFB3, TLR7, TREM2

Column: 41598_2025_34958_MOESM4_ESM.xlsx-Sheet_1-Unnamed_1
Genes (17): ADM, BAG3, BDNF, CRYAB, CSF3, CX3CR1, CXCL9, ELN, GADD45G, HBB, JUNB, LCK, PRKCZ, PTX3, TGFB3, TLR7, TREM2

Column: 41598_2025_34958_MOESM5_ESM.xlsx-GSE89632-Supplementary_Table_6_LASSO_analysis_-_coefficient_screening-GSE89632; 41598_2025_34958_MOESM5_ESM.xlsx-GSE100927-Supplementary_Table_6_LASSO_analysis_-_coefficient_screening-GSE100927
Genes (20): ADM, BAG3, BDNF, CRYAB, CSF3, CX3CR1, CXCL9, ELN, GADD45B, GADD45G, HBB, IL2RB, JUNB, LCK, MSRB3, PRKCZ, PTX3, TGFB3, TLR7, TREM2
